Paper: PMC3247192
Source: Rummagene, which extracts columns of genes from supplementary tables. Genes are given as human symbols even where the study used another organism, and not in the table's order.

Column: 1742-2094-8-152.nxml--Unnamed_0
Caption: Cytokine levels in the hAPPJ**2**  Cytokine levels in mouse brainIP-10KCMCP-1MIP-1αIFNγIL-1βIL-6TNFαIL-4IL-10IL-13VEGF
Genes (8): VEGFA, CXCL10, CALCA, IL6, IL4, IL10, CCL2, IL13
